Paper: PMC6984796 (part 5 of 16)
Source: Rummagene, which extracts columns of genes from supplementary tables. Genes are given as human symbols even where the study used another organism, and not in the table's order.

Column: Supplementary_Data2.xlsx-Nx_scr_LNCaP-Homo_sapiens_hg19__Gene; Supplementary_Data2.xlsx-Nx_scr_LNCaP-Gene_Cards; Supplementary_Data2.xlsx-Nx_scr_LNCaP-gene_name_Homo_sapiens_hg19__Gene
Caption: expressed between siMB and MB+ control cells under equivalent oxygen conditions (Tables I and **SI**)
Genes (2448): A2ML1, AAGAB, AAK1, AAMP, AARS1, ABAT, ABCA2, ABCA5, ABCA7, ABCC4, ABCD3, ABCD4, ABCF1, ABCF2, ABHD11, ABHD6, ABI1, ABL1, ABRAXAS2, ACAA1, ACACA, ACADSB, ACADVL, ACAT2, ACBD3, ACER3, ACIN1, ACLY, ACOT2, ACOT7, ACOT8, ACOX1, ACP1, ACP6, ACSF3, ACSL1, ACSL3, ACSS2, ACTB, ACTMAP, ACTR1B, ACTR8, ADAM15, ADAMTS1, ADAR, ADCK2, ADGRG6, ADGRV1, ADH5, ADNP, ADRB2, AEN, AFF1, AFF3, AGA, AGGF1, AGO1, AGO3, AGRN, AHCTF1, AHNAK, AIFM1, AIG1, AIMP1, AIP, AKAP1, AKAP10, AKAP11, AKAP13, AKAP8L, AKAP9, AKIP1, ALCAM, ALDH16A1, ALDH18A1, ALDH1B1, ALDH3B2, ALG11, ALG14, ALG2, ALG6, ALG8, ALKBH3, ALKBH7, ALMS1, AMFR, AMZ2, ANAPC1, ANGEL1, ANK3, ANKIB1, ANKLE2, ANKRD11, ANKRD16, ANKRD17, ANKRD18A, ANKRD27, ANKRD28, ANKS1A, ANKS3, ANKZF1, ANLN, ANO10, ANXA11, ANXA7, ANXA9, AP1B1, AP1G1, AP1M2, AP2A2, AP3B1, AP3M1, AP5M1, APBB2, APBB3, APEH, API5, APIP, APOBEC3B, APOL2, APP, APPL2, APRT, AR, ARAF, ARF1, ARFGAP2, ARFGAP3, ARFGEF2, ARFGEF3, ARHGAP11A, ARHGAP18, ARHGAP21, ARHGAP29, ARHGAP32, ARHGAP6, ARHGEF1, ARHGEF10, ARHGEF11, ARHGEF16, ARHGEF19, ARHGEF26, ARHGEF37, ARHGEF5, ARL17B, ARL6IP5, ARMC9, ARMCX6, ARRDC1, ARRDC4, ARSA, ARSD, ARV1, ARVCF, ASAH1, ASAP1, ASCC2, ASCC3, ASH1L, ASMTL, ASNS, ASNSD1, ASPM, ASPSCR1, ASXL1, ATAD2, ATAD2B, ATAD3B, ATF4, ATF6, ATF7IP, ATG10, ATG16L1, ATG2A, ATG2B, ATG3, ATG4B, ATG5, ATIC, ATL2, ATMIN, ATN1, ATOSA, ATP11A, ATP11C, ATP1B3, ATP23, ATP2B4, ATP2C1, ATP2C2, ATP5F1A, ATP5IF1, ATP5ME, ATP5PB, ATP5PO, ATP6V0A1, ATP6V0D1, ATP7A, ATR, ATRAID, ATRX, ATXN3, ATXN7L3, AUP1, AURKA, AURKB, AVL9, B4GALNT4, B4GALT4, BAG1, BAG3, BAG4, BAG6, BANP, BAZ1A, BAZ1B, BBS2, BBS4, BCAR1, BCAS3, BCL2L13, BCL7B, BCR, BCS1L, BDP1, BECN1, BFAR, BIRC6, BLTP1, BLVRA, BMPR2, BMS1, BMX, BNIP3, BOD1L1, BPNT1, BRAP, BRAT1, BRCA2, BRD2, BRIP1, BRPF3, BRWD1, BRWD3, BSPRY, BTBD8, BTD, BTF3, BTN2A1, BTN3A2, BUB1, BUB1B, BZW2, C11orf24, C11orf68, C12orf43, C12orf76, C17orf58, C18orf21, C1QBP, C1RL, C1orf116, C1orf174, C1orf35, C20orf96, C2orf76, C3orf18, C3orf38, C5orf22, C6orf132, CABIN1, CABLES2, CACTIN, CADM4, CALR, CAMK2G, CAMKK1, CAMKK2, CAMSAP2, CAMTA1, CAMTA2, CANX, CAP1, CAPN1, CAPN10, CAPN13, CAPN2, CAPRIN1, CAPRIN2, CAPZA1, CAPZB, CARD19, CARM1, CARMIL1, CARS2, CAST, CBR4, CBS, CBX3, CBX8, CC2D1A, CCAR1, CCDC110, CCDC125, CCDC136, CCDC137, CCDC138, CCDC14, CCDC15, CCDC186, CCDC32, CCDC59, CCDC71, CCDC78, CCDC88C, CCDC9, CCDC90B, CCDC91, CCDC92, CCHCR1, CCNA2, CCND3, CCNL2, CCT2, CCT3, CCT5, CCT6A, CCT8, CCZ1, CCZ1B, CD177, CD320, CDAN1, CDC25C, CDC37L1, CDC42BPA, CDC42BPB, CDC73, CDCA2, CDCA4, CDCP1, CDH1, CDH26, CDIPT, CDK11B, CDK12, CDK19, CDK4, CDK5RAP2, CDK5RAP3, CDK7, CDK9, CDKN1A, CDKN2AIP, CDT1, CDYL, CEBPZ, CENPF, CENPL, CENPQ, CENPU, CENPW, CEP104, CEP170, CEP192, CEP295, CEP44, CEP55, CEP57, CEP70, CEP72, CEP83, CERS2, CERS4, CETN3, CFAP36, CFAP68, CFAP69, CFAP97, CGNL1, CGREF1, CHAF1A, CHCHD10, CHCHD7, CHD1, CHD1L, CHD2, CHD4, CHD8, CHDH, CHEK1, CHEK2, CHID1, CHORDC1, CHPF, CHPF2, CHPT1, CHRAC1, CHRNA2, CHTF18, CHUK, CIAO1, CIAPIN1, CINP, CIP2A, CIRBP, CIRSR, CISD3, CKAP2, CKAP2L, CKAP4, CKAP5, CLASRP, CLCN3, CLCN6, CLGN, CLHC1, CLIC1, CLIP1, CLPTM1, CLPTM1L, CLSPN, CLUH, CMC2, CMPK1, CMTR1, CMTR2, CNBP, CNDP2, CNIH4, CNOT1, CNOT12, CNOT2, CNOT4, CNPPD1, CNST, COA7, COBL, COBLL1, COG1, COG3, COG4, COG5, COL6A1, COLEC12, COLGALT1, COMMD10, COMT, COPRS, COPS7A, COQ3, COQ4, COQ5, COQ7, COX10, COX11, COX4I1, COX5A, COX7A2, COX7B, CPNE7, CPOX, CPPED1, CPSF1, CPSF6, CPT1A, CREB3L2, CREB3L4, CRELD1, CRELD2, CRLS1, CRNKL1, CRTC3, CSAG1, CSE1L, CSGALNACT2, CSNK1G2, CSNK1G3, CSPG5, CSPP1, CTAG2, CTC1, CTDP1, CTDSP1, CTDSP2, CTDSPL, CTH, CTNND1, CTNS, CTSH, CTSL, CTU2, CUEDC1, CUL1, CUL4A, CUL5, CUX1, CWC22, CWC27, CWF19L2, CXCL16, CYB561A3, CYB5R2, CYC1, CYFIP2, CYP20A1, CYP2J2, CYP39A1, CYTH2, D2HGDH, DAG1, DALRD3, DAZAP1, DBN1, DBT, DCAF11, DCAF12, DCAF13, DCAF6, DCAF7, DCLRE1A, DCP2, DDAH1, DDC, DDRGK1, DDX1, DDX11, DDX17, DDX18, DDX20, DDX21, DDX24, DDX31, DDX41, DDX46, DDX50, DDX51, DDX52, DEF6, DEF8, DEGS1, DELE1, DENND1A, DENND1C, DENND2B, DFFA, DGCR2, DGCR6L, DGCR8, DHCR7, DHRS2, DHRSX, DHTKD1, DHX15, DHX32, DHX33, DHX36, DHX37, DHX38, DIAPH2, DIDO1, DIP2B, DIP2C, DIS3, DLAT, DLG5, DMAC1, DMAC2, DMAC2L, DMXL2, DNAAF2, DNAJA3, DNAJC10, DNAJC11, DNAJC3, DNM2, DNPEP, DNTTIP2, DOCK5, DOCK7, DOP1B, DOT1L, DPAGT1, DPCD, DPH1, DPP7, DR1, DRC4, DROSHA, DSC2, DSCC1, DTL, DTX2, DTX3L, DUSP16, DUSP3, DYNC1H1, DYNC1LI1, DYNC2I1, DYNC2I2, DYNC2LI1, E2F3, E2F5, E2F7, E4F1, EARS2, ECH1, ECHDC3, ECHS1, ECPAS, ECSIT, EDEM1, EDEM3, EEA1, EEF1B2, EEF1D, EEF2K, EEF2KMT, EEPD1, EFNA1, EFS, EGF, EGFL7, EHMT1, EIF2AK1, EIF2AK3, EIF2AK4, EIF2B5, EIF2S1, EIF3A, EIF3E, EIF3F, EIF3I, EIF3K, EIF3L, EIF5B, ELAVL1, ELF1, ELMO3, EMG1, EML1, EML4, ENAH, ENDOD1, ENKD1, ENO3, ENPP5, ENTPD4, ENTPD6, ENTR1, EPC1, EPHB4, EPHX1, EPN2, EPN3, EPPK1, EPRS1, ERBB2, ERBB3, ERCC1, ERCC2, ERCC3, ERCC5, ERI2, ERMP1, ESCO2, ESD, ESF1, ESPL1, ESRP1, ETFDH, ETV1, ETV3, EVI5, EVPL, EXO1, EXOC6, EXOSC10, EXOSC7, EXPH5, EZR, F2RL1, FAAP100, FAAP20, FADS2, FAF1, FAH, FAHD1, FAM114A2, FAM120AOS, FAM120C, FAM162A, FAM171A1, FAM174A, FAM193B, FAM220A, FAN1, FANCC, FANCF, FANCI, FARSB, FASN, FASTKD1, FASTKD4, FAT1, FBL, FBXL3, FBXO30, FBXO42, FBXO5, FBXW8, FDFT1, FEZ2, FGFRL1, FGGY, FHIP1B, FHIP2B, FIRRM, FKBP10, FKBP15, FKBP5, FKBPL, FLNA, FLNB, FN1, FNBP4, FNDC3A, FNDC3B, FOCAD, FOLH1, FOXA1, FOXJ3, FOXM1, FOXRED2, FRA10AC1, FRG1, FTH1, FUT8, FXR2, FYCO1, FYRD1, FYTTD1, FZD6, G3BP1, GAA, GAGE1, GAGE12G, GAGE12I, GALE, GALNS, GALNT1, GALNT11, GANC, GAPVD1, GART, GAS2L1, GATD1, GATD3, GBE1, GBF1, GCA, GCAT, GCC2, GCN1, GCNT1, GEMIN4, GEMIN5, GET3, GFM2, GGA2, GGH, GHR, GIGYF2, GIN1, GINS1, GIPC1, GLB1, GLG1, GLMP, GLO1, GLRX2, GLRX5, GLUL, GLYR1, GM2A, GMFB, GNA11, GNAI3, GNAS, GNB1, GNL3, GNPTAB, GOLGA1, GOLGA3, GOLGA4, GOLGA5, GOLGA7, GOLGA8A, GOLGB1, GON4L, GOT2, GPAM, GPANK1, GPATCH1, GPATCH2, GPATCH2L, GPATCH4, GPATCH8, GPC4, GPD2, GPHN, GPR108, GPR158, GPRIN2, GPX1, GREB1, GRSF1, GSE1, GSKIP, GSPT1, GSPT2, GSR, GSTO1, GSTT2, GSTZ1, GTF2F1, GTF2H3, GTF3C4, GTPBP10, GTPBP3, GTSE1, GUF1, GUSB, H1-0, H1-2, H2BC12, H2BC21, H3-3B, H6PD, HACD3, HADH, HADHB, HAGH, HAGHL, HARBI1, HARS1, HAUS1, HCFC1, HCFC1R1, HDAC1, HDAC2, HDDC2, HDGF, HDHD3, HDHD5, HDLBP, HEATR1, HEATR3, HEATR6, HEBP2, HECTD1, HECTD4, HELQ, HELZ, HEMK2, HERC1, HERC2, HERPUD2, HGD, HGSNAT, HIBCH, HID1, HIP1, HIRIP3, HJURP, HLA-A, HLA-B, HLA-C, HLA-DQB1, HLA-E, HLA-F, HLTF, HMGA1, HMGB1, HMGXB3, HMGXB4, HNRNPA2B1, HNRNPAB, HNRNPH3, HNRNPL, HNRNPM, HNRNPU, HOMER2, HOMEZ, HOOK2, HOOK3, HOXB13, HP1BP3, HPF1, HPRT1, HPS1, HPS4, HS1BP3, HSBP1L1, HSD17B10, HSD17B14, HSD17B4, HSD17B7, HSD3B7, HSP90AA1, HSP90B1, HSPA9, HSPD1, HTATIP2, HTATSF1, HUWE1, IARS2, IBA57, ICE1, ID3, IFI35, IFIH1, IFT74, IFT88, IGF2R, IGHMBP2, IGSF9, IL17RB, IL17RC, ILF2, ILF3, IMPACT, IMPDH2, INF2, INO80, INO80E, INPP5B, INPPL1, INSIG2, INTS1, INTS11, INTS2, INTS5, INTS9, IP6K2, IPO5, IPO9, IQCB1, IQGAP2, IQSEC1, IRAK1, IREB2, IRF3, IRX3, ISG15, ITGA2, ITGA6, ITGB1BP1, ITM2C, ITPKB, ITPR3, ITSN2, IVD, JAG2, JAKMIP3, JMJD1C, JPH1, JUND, JUP, KANSL1, KANSL2, KAT2A, KAT2B, KATNIP, KBTBD6, KCTD18, KCTD20, KCTD3, KDM3A, KDM3B, KDM4A, KDM4B, KDM4C, KDM5A, KDM5C, KEAP1, KGD4, KHNYN, KIAA0586, KIAA1143, KIAA1217, KIAA1755, KICS2, KIF13A, KIF18A, KIF20A, KIF27, KIF5B, KIFC2, KLC2, KLF3, KLHDC4, KLHL8, KLK3, KLK4, KMT2C, KMT5A, KMT5B, KNL1, KPNA1, KPNA2, KREMEN1, KRI1, KRR1, KRT8, KTN1, L3HYPDH, L3MBTL2, L3MBTL3, LAD1, LAMA3, LAMA5, LAMP2, LAP3, LAPTM4A, LAPTM4B, LARP1, LARP4B, LARP7, LARS1, LATS1, LBR, LCP1, LDAF1, LDHA, LDHB, LENG9, LEO1, LETM1, LETMD1, LGALS8, LGMN, LHPP, LIFR, LIMCH1, LIPA, LLGL2, LMAN1, LMAN2, LMBR1, LMBRD1, LMF2, LMTK1, LMTK2, LNPEP, LNX2, LONP1, LPCAT4, LPIN3, LRCH4, LRP3, LRP8, LRRC1, LRRC8D, LSG1, LSM1, LSM10, LSM2, LSR, LSS, LTA4H, LTBP4, LYAR, LYPLAL1, LYRM4, LZTR1, M6PR, MACF1, MACROD1, MAD2L1, MAEA, MAGEA3, MAGEA6, MAGEF1, MAGIX, MAML1, MAML3, MAN1B1, MAN2A2, MAN2B1, MANBA, MANSC1, MAP3K4, MAP3K5, MAP3K8, MAP4, MAP4K3, MAP4K4, MAP4K5, MAPKAPK2, MAPRE2, MARCHF2, MARCHF6, MARCHF7, MARK2, MARK3, MARVELD2, MAST2, MAST4, MAT2A, MAVS, MBD1, MBD6, MBIP, MBOAT7, MCAT, MCC, MCCC1, MCEE, MCL1, MCM2, MCM3, MCM3AP, MCM4, MCM7, MCM8, MCPH1, MCUR1, MDH2, MDN1, ME1, ME2, MEAF6, MEAK7, MECR, MED16, MED23, MED28, MED29, MED4, MELK, MEN1, MESD, MESP1, METTL13, METTL21A, METTL22, METTL25, METTL25B, METTL26, METTL3, METTL4, METTL8, MFHAS1, MFN1, MFSD1, MGA, MGAT1, MGST1, MIA3, MICAL1, MICALL1, MICU1, MIDEAS, MIER1, MIIP, MIMS2, MINDY1, MINK1, MIOS, MIPEP, MKI67, MKKS, MKNK1, MKNK2, MLEC, MLH1, MLH3, MLPH, MLST8, MLXIP, MMAB, MMADHC, MME, MMP15, MMS19, MMUT, MOCOS, MOGS, MON1B, MON2, MORF4L1, MORF4L2, MOV10, MPHOSPH6, MPHOSPH9, MPLKIP, MPP2, MPRIP, MRM3, MRNIP, MROH1, MRPL10, MRPL16, MRPL18, MRPL28, MRPL35, MRPL37, MRPL39, MRPL47, MRPL52, MRPL9, MRPS22, MRPS30, MRPS31, MRPS34, MRPS35, MRS2, MSH3, MT-ATP6, MT-CYB, MT-ND2, MT-ND4, MT-ND4L, MT-ND5, MTARC1, MTCH2, MTF2, MTG2, MTHFD1, MTHFR, MTMR12, MTMR2, MTMR4, MTMR6, MTRF1L, MTRR, MTUS1, MUS81, MVK, MYBBP1A, MYC, MYCBP2, MYEF2, MYG1, MYH9, MYL12B, MYO10, MYO19, MYO1C, MYO5A, MYO5C, MYO6, MYO9B, MYSM1, MZT1, N4BP2, NAA25, NAALADL2, NACC1, NADSYN1, NAF1, NAIF1, NANS, NAP1L1, NAPEPLD, NARF, NARS1, NARS2, NAT10, NAXE, NBEA, NBEAL2, NBN, NBPF1, NBPF10, NBPF12, NBPF14, NBPF15, NBPF9, NBR1, NCAM2, NCAPD2, NCAPG, NCBP1, NCKAP1, NCOA2, NCOA6, NCOA7, NCOR1, NCOR2, NDC80, NDOR1, NDUFA10, NDUFA6, NDUFAF1, NDUFB5, NDUFS4, NDUFS7, NDUFV3, NEDD4, NEDD4L, NEIL3, NEK2, NEK4, NEK6, NEK9, NEMF, NETO1, NETO2, NEURL4, NF1, NFE2L3, NFIC, NFKBIL1, NHERF2, NHSL3, NIBAN2, NINJ1, NIPA2, NIPSNAP3A, NISCH, NKX3-1, NLE1, NLRP2, NLRX1, NME3, NOC2L, NOC3L, NOL10, NOLC1, NOM1, NOMO2, NONO, NOP53, NOP58, NOSIP, NOTCH2, NOTCH3, NPAT, NPC1, NPDC1, NPIPB4, NPLOC4, NPRL3, NQO2, NR1D2, NR1H2, NRBF2, NRDC, NRP1, NSD1, NSDHL, NSFL1C, NSL1, NSMAF, NSUN2, NSUN4, NSUN5, NT5C3B, NTAQ1, NUCB1, NUCB2, NUCKS1, NUCLEOLIN, NUDCD1, NUDT12, NUDT6, NUDT8, NUFIP1, NUFIP2, NUMB, NUP133, NUP153, NUP155, NUP160, NUP188, NUP205, NUP210, NUP214, NUP37, NUP54, NUP58, NUP98, NUSAP1, NVL, NXF2, NXT1, OCEL1, ODF2, OGA, OLFM2, OPA1, OPTN, ORC4, ORC5, OSBP, OSBPL5, OSBPL8, OSCP1, OSGIN1, OSTC, OTUD7B, OVOL2, OXA1L, P3H1, P3H4, P4HB, P4HTM, PAAF1, PABPC1, PABPC1L, PAF1, PAIP1, PAN2, PANK4, PAPOLA, PARK7, PARL, PARP1, PARP10, PARP12, PARP2, PARP3, PARP9, PARVB, PATJ, PBK, PCCB, PCGF3, PCM1, PCMT1, PCNT, PCNX2, PCNX3, PCNX4, PCSK1N, PCSK7, PDCD11, PDCD4, PDCD5, PDCD6IP, PDE10A, PDE12, PDE4DIP, PDE8A, PDHB, PDHX, PDIA3, PDIA6, PDLIM1, PDLIM5, PDS5B, PDSS2, PDZD8, PEMT, PEPD, PEX16, PEX2, PEX26, PFAS, PFDN1, PFKL, PFKP, PGAP6, PGBD2, PGD, PGLS, PGM1, PHAX, PHC1, PHC3, PHF1, PHF5A, PHIP, PHKA1, PHKA2, PHKB, PHRF1, PI4KA, PI4KB, PIAS1, PIDD1, PIEZO1, PIGG, PIGN, PIGO, PIGT, PIH1D1, PIK3C2A, PIK3C3, PIK3IP1, PIK3R1, PIK3R3, PIK3R4, PIKFYVE, PIM3, PIP4K2A, PITRM1, PJA1, PJA2, PKD1, PKM, PKN1, PKP2, PLA2G4F, PLBD2, PLCB4, PLCG1, PLCXD1, PLD2, PLEC, PLEKHA6, PLEKHH1, PLIN3, PLK2, PLPP2, PLS3, PLXDC2, PLXNA3, PLXNB2, PML, PMS2, PNISR, PNKP, PNN, PNP, PNPLA4, PNPLA6, PNPLA7, POC5, PODXL, POLA2, POLDIP2, POLE4, POLI, POLQ, POLR1A, POLR1E, POLR2A, POLR2B, POLR2E, POLR3A, POLR3D, POLRMT, POM121, POMGNT1, POMT1, POP1, POR, POU2F1, PPA2, PPCDC, PPFIBP1, PPFIBP2, PPIA, PPIB, PPIE, PPM1F, PPM1G, PPP1CC, PPP2R2A, PPP2R2D, PPP2R5C, PPP3CA, PPP4R1, PPP6R2, PPP6R3, PPRC1, PRAME, PRCP, PRDM15, PRDM2, PRDX5, PRDX6, PRELID3B, PRIM1, PRIM2, PRIMPOL, PRKACB, PRKAR2A, PRKCA, PRKDC, PRKRA, PRMT2IP, PRMT3, PRMT6, PRMT7, PRNP, PROM2, PRP4K, PRPSAP2, PRRC2A, PRRC2B, PRRC2C, PRRG4, PRUNE2, PSAP, PSEN1, PSIP1, PSMA4, PSMB3, PSMB5, PSMB6, PSMB7, PSMC6, PSMD1, PSMD3, PSME2, PSMF1, PSMG1, PSMG2, PSPH, PSRC1, PSTK, PTBP3, PTCD3, PTEN, PTGES2, PTGFRN, PTGR3, PTK2B, PTMS, PTPA, PTPN12, PTPN3, PTPN4, PTPRF, PTPRR, PTPRS, PTPRU, PTTG1IP, PUS1, PUS7, PWP2, PXDN, PXN, PYCR3, PYGB, PYGO2, QRSL1, QSER1, QSOX1, QSOX2, QTGAL, R3HCC1, R3HCC1L, R3HDM1, RAB11A, RAB11FIP3, RAB14, RAB3GAP1, RAB5A, RABAC1, RABEP2, RABGGTA, RABL6, RACGAP1, RACK1, RAD18, RAE1, RAF1, RAI14, RALA, RANGAP1, RAP1GAP2, RAPGEF2, RARS1, RASSF1, RASSF7, RAVER1, RBBP6, RBBP8NL, RBIS, RBL2, RBM10, RBM19, RBM3, RBM47, RBM6, RBMX, RCAN3, RCBTB1, RCL1, RCN2, RECQL4, REEP3, REEP5, RESF1, RETREG1, RETREG3, RETSAT, REXO1, RFNG, RFX7, RFXANK, RGS3, RHBDF1, RHOD, RHOT1, RHOT2, RHOU, RIC3, RIC8A, RIF1, RINT1, RIPK2, RIPOR2, RIT1, RMI1, RNASEH2B, RNF111, RNF114, RNF121, RNF123, RNF130, RNF145, RNF149, RNF213, RNF34, RNF40, RNH1, RNPEPL1, ROCK2, RPA1, RPA2, RPAP1, RPF1, RPF2, RPL10, RPL10A, RPL13, RPL13A, RPL14, RPL19, RPL22L1, RPL38, RPL4, RPL5, RPL6, RPL8, RPLP0, RPLP2, RPN2, RPRD1B, RPS15A, RPS19, RPS29, RPS6, RPS6KA1, RPS7, RPS8, RPSA, RRBP1, RREB1, RRM2, RRP1, RRP12, RRP1B, RRP7A, RSAD1, RSL1D1, RSPH3, RSRC2, RSU1, RTF2, RTN3, RUNDC1, RUVBL2, S100PBP, S1PR3, SACK1D, SACK1H, SACM1L, SAFB, SAFB2, SAMHD1, SAMM50, SAXO6, SBDS, SBF1, SBF2, SBNO1, SBNO2, SCAF11, SCAF4, SCAMP1, SCAP, SCARB2, SCRN2, SCYL1, SCYL2, SDC1, SDC3, SDCCAG8, SDF2L1, SDHA, SDHAF4, SDHC, SDR39U1, SEC14L1, SEC16A, SEC23A, SEC23IP, SEC24C, SEC24D, SEC31A, SEC63, SECISBP2L, SEH1L, SEL1L3, SELENOM, SELENON, SELENOO, SEMA3C, SEMA3F, SEMA4B, SENP2, SENP7, SENP8, SEPTIN7, SEPTIN9, SERINC2, SERINC3, SERINC5, SERPINB6, SET, SETD1B, SETD2, SETD9, SETX, SEZ6L2, SF3B1, SFXN2, SGPL1, SGSH, SH2D4A, SH3BP4, SHARPIN, SHCBP1, SHISA4, SHMT1, SHQ1, SHROOM3, SIGIRR, SIM2, SIPA1L2, SIPA1L3, SIRT6, SIX4, SKA1, SKIC2, SKIC3, SKIL, SLAIN1, SLC10A3, SLC12A2, SLC12A7, SLC12A8, SLC16A1, SLC16A14, SLC19A1, SLC20A2, SLC22A3, SLC25A15, SLC25A22, SLC25A23, SLC25A26, SLC25A37, SLC25A38, SLC25A45, SLC25A5, SLC25A6, SLC26A2, SLC29A3, SLC2A4RG, SLC30A9, SLC33A1, SLC35B2, SLC35D4, SLC35E2B, SLC35G1, SLC37A1, SLC37A3, SLC37A4, SLC38A10, SLC38A12, SLC38A2, SLC38A6, SLC38A9, SLC39A10, SLC39A11, SLC39A14, SLC39A6, SLC39A8, SLC3A2, SLC41A3, SLC44A1, SLC44A2, SLC44A4, SLC4A1AP, SLC4A4, SLC4A7, SLC5A6, SLC67A1, SLC7A6OS, SLC9A2, SLC9D1, SLIRP, SLU7, SMARCA2, SMARCAD1, SMARCD1, SMC3, SMC5, SMCR8, SMIM29, SMNDC1, SMPD1, SMPD2, SMPDL3A, SMYD2, SMYD3, SMYD4, SNAP23, SNAP47, SNAPC2, SNAPC4, SNRNP200, SNRNP48, SNRPC, SNU13, SNX17, SNX19, SOAT1, SOD2, SON, SORBS3, SORD, SORL1, SP1, SP110, SP3, SPAG1, SPATA20, SPC24, SPCS1, SPDEF, SPDL1, SPICE1, SPINT2, SPON2, SPOUT1, SPTBN2, SPTLC1, SQSTM1, SRA1, SRCAP, SRD5A1, SRD5A3, SREBF1, SREBF2, SREK1IP1, SRGAP2, SRM, SRP14, SRPK2, SRPRA, SRRD, SRRM2, SRRT, SRSF3, SRSF4, SRSF7, SRSF9, SSB, SSBP4, SSH3, SSR1, SSX2IP, ST13, ST3GAL4, ST6GALNAC4, STAG2, STAP2, STARD3, STAU1, STAU2, STEAP2, STK36, STK38, STK40, STN1, STPG1, STRN3, STT3A, STX2, STX8, STXBP2, SUCLA2, SUGP2, SULT1A1, SUMF2, SUN1, SUOX, SUPT16H, SUPT6H, SURF2, SURF6, SWAP70, SYCE3, SYNCRIP, SYNE2, SYNE4, SYNRG, SYTL2, TACC1, TACC2, TACC3, TADA2A, TAF1B, TAF1C, TAF2, TAF3, TAF8, TALDO1, TANC1, TAOK3, TAPBP, TAPBPL, TARBP1, TARS1, TASOR2, TATDN1, TBC1D1, TBC1D17, TBC1D25, TBC1D30, TBC1D4, TBC1D9B, TBCC, TBCCD1, TBCD, TBCK, TBL1XR1, TBL3, TC2N, TCEA1, TCERG1, TCF19, TCF25, TCHP, TCIRG1, TCOF1, TCP1, TCTN3, TDG, TDP2, TEAD2, TECPR2, TELO2, TENT4A, TENT5A, TEX2, TFRC, TGOLN2, TGS1, THAP4, THAP7, THEM4, THNSL1, THNSL2, THOC2, THOC3, THRAP3, TIGD2, TIGD5, TIGD6, TIMELESS, TIMM17A, TIMM22, TIMM23, TIMM29, TIMMDC1, TIPIN, TJP1, TJP2, TJP3, TKT, TLE5, TLN1, TM7SF2, TM9SF2, TM9SF3, TM9SF4, TMC4, TMC6, TMCO4, TMED5, TMED9, TMEM106C, TMEM116, TMEM120A, TMEM120B, TMEM126A, TMEM128, TMEM131, TMEM132A, TMEM135, TMEM161A, TMEM177, TMEM18, TMEM183A, TMEM184A, TMEM185A, TMEM185B, TMEM187, TMEM214, TMEM245, TMEM259, TMEM260, TMEM39A, TMEM52, TMEM63A, TMEM65, TMEM70, TMEM79, TMEM87A, TMEM87B, TMEM97, TMPO, TMT1A, TMTC4, TNFRSF10A, TNFRSF10B, TNFRSF10D, TNFRSF19, TNFRSF21, TNIP1, TNIP2, TNKS2, TNRC18, TOMM40, TOMM70, TONSL, TOP1, TOP1MT, TOP2A, TOP3B, TOPBP1, TOR1AIP1, TOR2A, TP53, TP53BP1, TP53BP2, TP53RK, TPD52, TPI1, TPMT, TPR, TPST1, TRABD, TRAFD1, TRAK2, TRAPPC10, TRAPPC11, TRAPPC12, TRAPPC8, TRAPPC9, TRIM24, TRIM25, TRIM33, TRIM36, TRIM47, TRIM49D1, TRIM71, TRIP4, TRMO, TRMT10C, TRMT13, TRMT44, TRNAU1AP, TRNT1, TRPM4, TRRAP, TRUB1, TSC22D1, TSC22D3, TSEN15, TSEN54, TSKU, TSLIG3A, TSLIG3B, TSPAN8, TSPO, TSPYL4, TSSC4, TSTD2, TTC12, TTC17, TTC21B, TTC27, TTC3, TTC38, TTC5, TTF1, TTF2, TTLL12, TUBA1A, TUBB, TUBD1, TUBG1, TUBGCP6, TULP4, TVP23B, TXLNG, TXNDC11, TXNDC17, TXNL1, TXNL4A, TXNRD2, TYMP, TYW1, TYW3, U2SURP, UAP1L1, UBAP2, UBC, UBE2H, UBE2J1, UBE2O, UBE2Q1, UBE2Q2, UBIAD1, UBP1, UBQLN4, UBR2, UBR4, UBTD2, UBXN11, UBXN4, UCK1, UFSP2, UGGT2, UGT2B15, ULK2, UMPS, UPF1, UPF2, UPF3A, UPRT, UQCC1, UQCRB, UQCRC1, URB1, URI1, USE1, USF3, USO1, USP10, USP18, USP24, USP31, USP34, USP36, USP37, USP40, USP45, USP47, USP5, USP9X, USP9Y, USPL1, UTP11, UTP20, UTP23, UTP25, UTP6, UTRN, VANGL1, VARS1, VARS2, VBP1, VCF1, VCP, VDAC1, VEGFA, VEZT, VGLL4, VIPAS39, VPS11, VPS13A, VPS13B, VPS13C, VPS13D, VPS26A, VPS33B, VPS37C, VPS52, VPS72, VRK2, VSIG10L, VTA1, VWA8, WAPL, WASF2, WASHC4, WBP1L, WDR1, WDR13, WDR18, WDR25, WDR3, WDR33, WDR35, WDR36, WDR4, WDR44, WDR46, WDR54, WDR55, WDR6, WDR73, WDR91, WDSUB1, WFS1, WIZ, WNK1, WNK2, WRAP53, WSB1, WWC1, WWP1, XIAP, XPO5, XRCC1, XRCC3, XRCC4, XRN1, XRN2, YDJC, YEATS2, YIPF1, YTHDC2, YTHDF2, YTHDF3, ZBED11, ZBED4, ZBTB21, ZBTB22, ZBTB35, ZBTB40, ZBTB42, ZBTB45, ZC3H11A, ZC3H12A, ZC3H13, ZC3H18, ZC3H3, ZCCHC2, ZDHHC12, ZDHHC13, ZDHHC16, ZDHHC17, ZFAND5, ZFP62, ZFR, ZFYVE16, ZFYVE19, ZFYVE26, ZFYVE27, ZFYVE9, ZG16B, ZMAT2, ZMPSTE24, ZMYM1, ZMYM3, ZNF100, ZNF133, ZNF134, ZNF138, ZNF141, ZNF142, ZNF143, ZNF160, ZNF195, ZNF211, ZNF239, ZNF24, ZNF268, ZNF274, ZNF276, ZNF28, ZNF30, ZNF302, ZNF304, ZNF318, ZNF335, ZNF33A, ZNF358, ZNF37A, ZNF430, ZNF441, ZNF470, ZNF480, ZNF510, ZNF512B, ZNF518B, ZNF525, ZNF561, ZNF565, ZNF584, ZNF586, ZNF589, ZNF598, ZNF613, ZNF614, ZNF623, ZNF646, ZNF668, ZNF675, ZNF692, ZNF708, ZNF71, ZNF714, ZNF717, ZNF738, ZNF76, ZNF768, ZNF777, ZNF800, ZNF83, ZNF839, ZNF880, ZNF91, ZNF92, ZNFX1, ZNG1A, ZNG1B, ZNG1E, ZP3, ZRANB2, ZSCAN2, ZSCAN31, ZSWIM1, ZWILCH, ZWINT, ZYX
